Gene lists read by software from the paper's tables and supplementary files (Rummagene). Names were converted to human gene symbols, whatever the organism studied; row order is not kept.

Genes (31): RDX, EEF1G, RPLP0, SMCHD1, HNRNPL, FUBP1, RPS14, PRR4, SMC1A, FSCN1, C11orf98, RPL7A, TMPO, SMC3, LMNB1, DEK, PGK1, RPS4X, RPS27L, GTF2I, NONO, RPL30, HNRNPA3, RPL36, TKT, MUCL1, DDX39B, LTF, RPL31, TMEM209, VCP
Column: 13046_2022_2490_MOESM4_ESM.xlsx-RETSAT_KO-Gem_VS_parental-Gem-Protein_name
Caption: and Supplementary Fig. 4A. The cells were treated with vehicle (DMSO) (sample 2 and **3**)  Additional file 4

Genes (39): EEF2, GGCT, RPS18, ZNF24, WIZ, LTF, RPL30, TPX2, LDHA, RPL27, PKM, DNAJA1, DHX9, RPL11, RPS26, SMARCA5, MCM6, FSCN1, IMPDH2, TARDBP, PCBP3, PGK1, CCT7, RPA2, RPL13A, MKI67, EIF4A1, HSPA1B, NBN, RPL31, H2AC4, RDX, PRKDC, ANLN, TOP1, ACTC1, EWSR1, HNRNPA3, RPS14
Column: 13046_2022_2490_MOESM3_ESM.xlsx-RETSAT_KO_click_VS_parental_cli-Protein_name
Caption: (Fig. 4A and Supplementary Fig. 4A). The cells were treated with vehicle (DMSO) (sample **2**)  Additional file 3

Paper: PMC9476698
